Paper: PMC8870109
Gene lists read by software from the paper's tables and supplementary files (Rummagene). Names were converted to human gene symbols, whatever the organism studied; row order is not kept.

Column: cancers-14-00990.nxml--Protein
Caption: be relevant during the CSC process, favoring the properties of pluripotent stem cells. In **Table 1**  E3 ubiquitin ligases involved in the regulation of cancer stem cellsCBLFBXW2FBXW7FBXW8FBXO11RNF43, ZNRF3WWP1, ITCHNEDD4SIAH1/2RNF6RNF4RNF144AMARCH8MDM2HECTH9β-TrCPUBE3CTRIM6TRIM16TRIM19TRIM21TRIM24TRIM28TRIM32
Genes (20): CBL, FBXO11, FBXW2, FBXW7, FBXW8, HUWE1, MARCHF8, MDM2, NEDD4, PML, RNF144A, RNF4, RNF6, TRIM16, TRIM21, TRIM24, TRIM28, TRIM32, TRIM6, UBE3C
